Source: Rummagene, which extracts columns of genes from supplementary tables. Genes are given as human symbols even where the study used another organism, and not in the table's order.

Genes (14): CCN4 EXT1 NDRG1 CYP11B1 RAD21 HAS2 CYP11B2 SCRIB TNFRSF11B AGO2 RECQL4 CCN3 RNF139 HSF1
Column: ol-27-04-14311.nxml-Table_I-Gene

Genes (169): ZC3H3 SLC30A8 COL14A1 JRK ARHGAP39 RPL8 GLI4 SLA SACK1H EEF1D DSCC1 PYCR3 KCNQ3 CCN3 PLEC LY6L ZHX1-C8orf76 KHDRBS3 GSDMC CPSF1 ZHX2 EXT1 CHRAC1 ZNF572 SCRT1 LY6K ZNF251 TG KCNK9 OC90 NSMCE2 MED30 HGH1 SQLE COL22A1 LRATD2 SLC52A2 GFUS MYC C8orf76 PUF60 FOXH1 ZNF517 RAD21 TIGD5 ASAP1 DGAT1 GPT VPS28 PSCA LY6H TATDN1 LYNX1 ZFP41 DERL1 CATSPERQ TRAPPC9 FBXO32 ZNF623 MTBP HAS2 SPATC1 MAL2 LY6D MROH6 LYPD2 OPLAH ATAD2 ZNF7 IQANK1 CCN4 WASHC5 DNAAF11 MTSS1 MROH5 MAFA WDR97 ADGRB1 HHLA1 BOP1 LY6E NRBP2 ZNF250 POU5F1B ZNF16 TSNARE1 PTP4A3 DENND3 SACK1A ST3GAL1 SNTB1 SCRIB EFR3A GPR20 C8orf33 RNF139 CYP11B2 CCDC166 MRPL13 NDRG1 PARP10 TYW2 GRINA LRRC14 GSDMD AGO2 SLC45A4 THEM6 ZHX1 ZFTRAF1 TAF2 TMEM71 HSF1 COLEC10 SLURP2 ZFAT ENPP2 EXOSC4 KLHL38 KIFC2 COMMD5 ZNF696 TMEM65 CYRIB TONSL SAMD12 LRRC24 EPPK1 MROH1 NTAQ1 FAM91A1 AARD MAPK15 DEPTOR CYC1 ADCY8 C8orf82 TRIB1 GML ZNF34 TNFRSF11B SLURP1 ADCK5 TBC1D31 ZNF707 ANXA13 NDUFB9 RECQL4 LYNX1-SLURP2 GPIHBP1 NAPRT PPP1R16A TOP1MT EIF3H FER1L6 PTK2 CYP11B1 ARC SLC39A4 MAF1 FBXL6 SHARPIN SCX PHF20L1 FAM135B RHPN1 GPAA1 SLC33A2 UTP23
Column: Supplementary_Data1.xlsx-General-Unnamed_7

Genes (169): COL14A1 IQANK1 HGH1 ZNF517 SACK1H HAS2 ENPP2 CYRIB COL22A1 ZNF34 PLEC ZFTRAF1 FBXO32 CATSPERQ KCNQ3 SCRT1 RPL8 CYC1 LYNX1 TMEM65 TYW2 FOXH1 TONSL RNF139 DNAAF11 C8orf76 WDR97 TOP1MT VPS28 TATDN1 ADCK5 PPP1R16A CPSF1 NSMCE2 LY6K SLURP1 POU5F1B EFR3A LY6L GML ZHX2 ZC3H3 TNFRSF11B ZNF572 ZNF696 BOP1 COLEC10 C8orf90 CYP11B2 PTK2 SLC33A2 HHLA1 MROH6 KCNK9 UTP23 THEM6 RAD21 ZNF251 SLC45A4 PTP4A3 RHPN1 LRATD2 ADGRB1 EIF3H ADCY8 GPAA1 SCX GSDMC LY6H FAM91A1 GPT TSNARE1 ZNF16 NAPRT SNTB1 DENND3 CCN4 MAF1 SLURP2 NDRG1 EXT1 SLC39A4 KIFC2 FER1L6 DGAT1 ZHX1 SLA CCDC166 SQLE EXOSC4 FBXL6 MYC LRRC24 DERL1 C8orf33 TRAPPC9 MAL2 ZNF7 WASHC5 ZNF623 ATAD2 MAPK15 SACK1A LY6E EEF1D ZNF250 ZHX1-C8orf76 GRINA GSDMD CCN3 PARP10 TIGD5 TG C8orf82 SHARPIN SPATC1 ST3GAL1 MRPL13 OC90 PSCA ZNF707 MROH1 SLC30A8 TAF2 MTSS1 GPIHBP1 GPR20 RECQL4 NRBP2 AGO2 HSF1 JRK ASAP1 TMEM71 PHF20L1 ZFP41 TBC1D31 NTAQ1 LYPD2 GLI4 FAM135B PUF60 CYP11B1 TRIB1 MTBP GFUS ZFAT PYCR3 LY6D KHDRBS3 ANXA13 SAMD12 NDUFB9 EPPK1 MAFA DSCC1 LYNX1-SLURP2 MED30 LRRC14 KLHL38 SLC52A2 ARHGAP39 OPLAH AARD COMMD5 DEPTOR ARC SCRIB CHRAC1
Column: Supplementary_Data1.xlsx-protein_coding-Table_S1_2_Protein_coding_statistics_of_8q24_The_metrics_were_obtained_with_BioMart_from_Ensemble_release_109_and_GRCh38_p13

Genes (168): LYNX1 ZNF572 PYCR3 LRRC24 KHDRBS3 GFUS CHRAC1 NTAQ1 CATSPERQ PTP4A3 SCRT1 DERL1 TATDN1 TRIB1 GLI4 PLEC ZNF16 MROH1 MTSS1 SLURP1 SHARPIN ARHGAP39 MAPK15 ATAD2 ANXA13 TONSL GSDMC C8orf76 SLC45A4 C8orf82 TG KCNQ3 HGH1 GPAA1 SNTB1 COLEC10 DEPTOR SQLE MRPL13 ZNF7 NAPRT EFR3A ARC ZC3H3 TIGD5 TAF2 DENND3 MROH6 WDR97 DSCC1 MAF1 FAM135B ADCY8 POU5F1B KCNK9 LY6D LY6H KLHL38 ST3GAL1 FBXL6 SCRIB SLC30A8 ASAP1 GRINA RAD21 EPPK1 TYW2 TBC1D31 PHF20L1 TMEM71 TOP1MT LYPD2 ZHX1 CCN4 MAFA OPLAH LY6E C8orf33 LYNX1-SLURP2 ZNF34 SLC52A2 EXT1 PUF60 PTK2 MED30 CPSF1 LRATD2 FOXH1 AARD ZNF251 RPL8 NDRG1 AGO2 ZNF696 ZFP41 SAMD12 GPIHBP1 HHLA1 SCX SACK1H SLC39A4 CCN3 TRAPPC9 CYC1 EEF1D TNFRSF11B PARP10 ZHX1-C8orf76 FAM91A1 FBXO32 MAL2 JRK VPS28 SPATC1 SLC33A2 SLURP2 ADCK5 GSDMD COL14A1 GML THEM6 DNAAF11 ZNF707 KIFC2 SLA ZFAT EIF3H ZNF250 PPP1R16A COMMD5 EXOSC4 NRBP2 BOP1 NDUFB9 ZNF623 LRRC14 TMEM65 RNF139 RHPN1 GPT ZHX2 CCDC166 GPR20 LY6L SACK1A ZFTRAF1 PSCA MYC TSNARE1 LY6K ENPP2 ADGRB1 CYP11B1 RECQL4 CYP11B2 IQANK1 ZNF517 DGAT1 OC90 HSF1 CYRIB WASHC5 HAS2 NSMCE2 COL22A1 MTBP UTP23 FER1L6
Column: Supplementary_Data1.xlsx-protein_coding-Unnamed_7

Paper: PMC10921260
